Paper: PMC12404945
Source: Rummagene, which extracts columns of genes from supplementary tables. Genes are given as human symbols even where the study used another organism, and not in the table's order.

Column: fonc-15-1598170.nxml-Table_1-Molecules_medicines
Genes (10): MTMR2, SOCS1, PTPN2, HDAC9, YTHDF1, MAGEC3, AJUBA, EZH2, CBX3, MET
